Paper: PMC7838281 (part 3 of 3)
Gene lists read by software from the paper's tables and supplementary files (Rummagene). Names were converted to human gene symbols, whatever the organism studied; row order is not kept.

Column: 41598_2021_81933_MOESM4_ESM.xlsx-DE_genes_-_downregulated-Unnamed_2
Caption: Supplementary Table 2
Genes (947): ABCA5, ABCB1, ABCC5, ABCG1, ACAP3, ACKR1, ACSF3, ACVR2A, ACVR2B, ADAM8, ADAMTS10, ADAMTS16, ADAMTS7, ADGRA2, ADGRB1, AFAP1, AFF4, AGBL4, AGO1, AGO2, AGO3, AGO4, AHCTF1, AHDC1, AHI1, AKAP1, AKAP9, ALDH8A1, ALMS1, AMH, ANAPC4, ANGEL2, ANKRD10, ANKRD12, ANKRD27, ANKRD36, ANKRD36B, ANKRD36C, ANKS1B, ANKS3, ANOS1, AOPEP, AP1G2, ARC, ARGLU1, ARHGAP12, ARHGAP20, ARHGAP27, ARHGAP32, ARHGAP33, ARHGEF1, ARHGEF40, ARID1B, ARK2C, ARPP21, ARRDC3, ARRDC4, ASH1L, ASIC4, ASXL2, ATAD2B, ATAD3B, ATAT1, ATG16L1, ATN1, ATP13A3, ATP6V0A2, ATP9B, ATXN7L2, AUTS2, AXIN2, B3GAT1, B4GALNT3, BACH2, BAHCC1, BAHD1, BAIAP2, BAZ2B, BCL11A, BCL11B, BCL2L11, BCOR, BCORL1, BDP1, BEND5, BHLHE41, BLM, BMP2, BNC2, BNIP3L, BPTF, BRD1, BRD9, BRINP1, BRWD1, BTBD3, BTNL9, C11orf96, C13orf46, C14orf132, C21orf91, C2CD5, C2orf68, C5orf34, C8orf82, CACFD1, CACNA1A, CACNA1D, CACNA1H, CADM1, CADM3, CAPN15, CARD9, CASZ1, CATSPER2, CATSPERG, CBX1, CBX2, CBX4, CCDC14, CCDC146, CCDC180, CCDC40, CCDC57, CCDC66, CCDC7, CCDC78, CCDC85C, CCDC88A, CCDC88C, CCDC93, CCNL1, CCNL2, CCSER1, CD2AP, CD44, CD83, CDH11, CDH20, CDH24, CDH6, CDH7, CDK12, CDK13, CDRT4, CELF1, CELF3, CELSR3, CENATAC, CEP131, CEP162, CEP192, CEP295NL, CEP78, CEP95, CERS5, CFAP251, CFAP46, CFAP91, CHD1, CHD7, CHD9, CHLSN, CHRDL1, CHRNA10, CHST1, CIRBP, CITED2, CLCN2, CLK1, CLK4, CLOCK, CNKSR1, CNKSR2, CNOT6L, CNTN4, CNTNAP4, CNTRL, COL11A2, COL25A1, COL7A1, COXFA4L2, CPAP, CPEB2, CPLANE1, CPSF4, CPSF6, CREB1, CREB5, CRTC1, CRTC3, CSMD2, CSPP1, CTDSPL2, CTNNAL1, CUX2, CXXC4, CYP26B1, CYP3A5, DAAM1, DAB1, DACH1, DCBLD2, DCC, DCHS1, DCUN1D4, DCX, DDX17, DDX20, DDX31, DDX39B, DDX3Y, DEK, DGCR8, DGKZ, DHRS3, DIP2A, DLG5, DLL1, DMPK, DMTF1, DNA2, DNAH14, DNALI1, DNMT3B, DOT1L, DPP10, DPYD, DRAXIN, DRC4, DRD2, DROSHA, DSCAM, DSEL, DTNB, DUSP16, DUSP4, DUSP9, DYNC2H1, DZIP1, EBF1, EDRF1, EFHC1, EFNA5, EGR1, EGR2, EGR3, EGR4, EID1, EIF2AK3, ELAVL4, ELFN1, ELK4, ELOVL2, EML6, EN2, EP300, EP400, EPB41, EPB41L5, EPC1, EPHA7, EPN2, ERBIN, ERICH1, ERVK3-1, ESCO1, ESF1, EVL, EXD3, EYA1, EZH2, F7, FAM13B, FAM163A, FAM53B, FBN3, FBRSL1, FGD6, FGF9, FGFR4, FILIP1L, FJX1, FLRT1, FLRT3, FMNL3, FNBP4, FNDC5, FOSB, FOSL2, FRAS1, FRYL, FSTL4, FUT9, FYN, G2E3, GADD45A, GAL3ST4, GALNS, GALNT16, GARNL3, GEM, GFPT2, GFRA1, GGA2, GIGYF1, GJC1, GLB1L2, GLIS2, GNB1L, GNB3, GOLGA8A, GOLGA8B, GPATCH8, GPBP1, GPC6, GPCPD1, GPRASP1, GPRIN3, GREB1L, GRHL1, GRIK3, GRIN2B, GRIP2, GRIPAP1, GSDMB, GUCY1A2, H2AC25, H2BC5, HDAC5, HDAC8, HECTD2, HIC1, HIC2, HIPK2, HIVEP2, HIVEP3, HMGB1, HMGN1, HMGN2, HNRNPA1, HNRNPA2B1, HNRNPH1, HOMER1, HOOK1, HOXA1, HOXB2, HOXB3, HOXB5, HOXB7, HOXB8, HP1BP3, HPX, HRK, HSD17B6, ICE1, IER5, IER5L, IGDCC3, IGF2BP2, IKBKB, IL18BP, INTS6, INTS6L, INTU, IRX2, ISL2, ITFG2, JMJD1C, JUN, KALRN, KANSL1, KAT6A, KAT6B, KATNA1, KBTBD2, KCNAB1, KCND1, KCND3, KCNIP1, KCNIP2, KCNJ12, KCNN1, KCNQ3, KCTD12, KDM3A, KDM5B, KDM6B, KDM7A, KHDC4, KIAA0232, KIAA0753, KIAA1217, KIAA1328, KIAA1549L, KIAA1958, KIF26A, KIFC2, KIN, KIRREL1, KIT, KLF10, KLF12, KLHDC4, KLHL13, KLHL21, KLHL29, KMT2A, KMT2B, KMT2C, KMT2E, KMT5B, KRIT1, L3MBTL1, LAMA5, LARP1B, LAS1L, LATS1, LCORL, LDLRAD4, LENG8, LHFPL2, LHX4, LMNB1, LMO1, LRCH1, LRP1B, LRP6, LRRC37B, LRRC49, LRRC7, LRRN3, LUC7L, LUC7L3, LYPLAL1, LZTS1, MACROH2A1, MAGI2, MAML1, MAP3K14, MAP4K2, MATR3, MBTD1, MCHR1, MCM7, MCTP2, MDGA1, MDM4, MED13, MED13L, MED17, MEIS1, MEX3A, MGA, MICAL1, MICALL2, MID1, MIDEAS, MIDN, MLLT6, MLXIP, MLYCD, MMP17, MOK, MPPED2, MRNIP, MSI2, MTCL1, MTMR12, MTRR, MUC20, MYO19, MYO1B, MYO6, MYT1L, N4BP2L2, NAA16, NAB1, NAB2, NASP, NBPF1, NDST3, NEDD4L, NELL1, NETO2, NEU3, NEXMIF, NFASC, NFIA, NFYB, NHLRC2, NIN, NINL, NKTR, NOC3L, NOL4L, NOL8, NOP58, NOVA1, NOVA2, NPHP4, NPTX1, NR4A2, NR4A3, NREP, NRG3, NRIP1, NSD2, NSD3, NSG1, NTN1, NTRK2, NTRK3, NUP188, OBI1, ODC1, ODF2, OGA, OGT, OLFML2B, ONECUT2, P3H3, PAIP2B, PAPPA2, PASK, PATE2, PATJ, PAXBP1, PCDH1, PCDH7, PCDH9, PCDHGA12, PCF11, PCM1, PCSK7, PDCD4, PDCD7, PDE1A, PDE7A, PDE9A, PDGFA, PDIA2, PDIK1L, PDLIM3, PDZRN3, PEAK1, PELI1, PER1, PER2, PGM2, PHC3, PHF13, PHF2, PHF20L1, PHF21B, PHIP, PHRF1, PIK3R1, PKD1, PKD2, PKDCC, PKHD1, PKNOX1, PKP4, PLAGL2, PLEKHA5, PLEKHA6, PLEKHG3, PLEKHH1, PLXDC1, PLXNC1, PMEPA1, PMM2, PNISR, PNN, PNPLA7, POGZ, POLE, POMT1, POTEF, POU2F1, POU2F2, POU3F1, POU6F2, PPFIA1, PPIL4, PPP1R10, PPP1R13B, PPP1R17, PPRC1, PRH1, PRIMA1, PRKCE, PRKG2, PROM2, PRPF39, PRR14, PRSS12, PRSS53, PSMG4, PTCHD1, PTPN2, PTPRK, PURA, PWWP2A, PXDN, PYGO1, QRICH2, QSER1, QTMAN, RAB11FIP3, RAI1, RAI14, RALYL, RANBP17, RAPGEF6, RARA, RARB, RASA2, RASGEF1B, RASGRF1, RBAK, RBM12, RBM12B, RBM14, RBM15, RBM25, RBM26, RBM33, RBM39, RBM5, RBM6, RCOR3, RECQL4, REL, REM2, RERE, RESF1, REV1, REV3L, RFC4, RFX3, RGS10, RHBDL3, RIMBP2, RIMKLB, RLF, RNF144A, RNF24, RNF38, RNPC3, ROCK2, RPGRIP1L, RRAGD, RRP1, RRP1B, RSBN1, RSKR, RSPO3, RSRC2, RSRP1, RUNX1T1, RXRA, RYK, SAFB, SAFB2, SALL3, SAMD4B, SBF2, SBK1, SCAF8, SCAPER, SCD5, SCN1B, SCRT1, SDK1, SEC31B, SEMA3C, SEMA6B, SENP7, SERTAD2, SERTAD4, SETBP1, SETD1B, SETD2, SETD6, SEZ6L, SF1, SF3A2, SF3B1, SFPQ, SFSWAP, SH3PXD2A, SH3YL1, SHANK1, SHOX2, SIPA1L2, SIRT7, SIX4, SKAP1, SKIL, SLC16A6, SLC16A9, SLC1A2, SLC24A4, SLC25A29, SLC2A11, SLC35F5, SLC44A5, SLC45A2, SLC4A10, SLC4A7, SLC6A8, SLC8A1, SLC8A2, SLC9A9, SLF2, SLFNL1, SLITRK4, SLITRK5, SLMAP, SMAD1, SMARCC1, SMARCE1, SMC5, SMC6, SMPD3, SNAPC4, SNCAIP, SNRNP70, SOCS6, SORBS2, SOWAHC, SOX1, SOX11, SOX4, SOX5, SOX8, SPAG5, SPECC1, SPEN, SPMIP6, SPTB, SREK1, SRRM3, SRSF10, SRSF4, SRSF7, SSBP3, SSTR2, SSX2IP, ST3GAL3, ST6GAL2, ST6GALNAC5, ST8SIA2, STAC3, STARD9, STK10, SULF1, SUN1, SYN3, SYNE2, SYT14, TAF1A, TAF1D, TAF4, TAFA1, TARBP1, TBCD, TBX15, TCERG1, TCF3, TCF7, TCF7L2, TENM2, TENM3, TENT4A, TET1, TFAP2E, TFR2, TFRC, THAP12, THOC1, TIA1, TIAM2, TIGD7, TJP1, TLE3, TMC3, TMEM131, TMEM255A, TMEM67, TNC, TNFRSF12A, TNRC6A, TNRC6B, TNRC6C, TNXB, TOP1, TOP2B, TOP3A, TOX2, TRA2B, TRIB1, TRIB2, TRIM24, TRIM33, TRIM71, TRIM9, TRIT1, TRMT11, TRMT13, TRPM7, TRPS1, TSGA10, TSHZ1, TSHZ2, TSHZ3, TSNARE1, TSTD2, TTC14, TTC17, TTC21A, TTC28, TTC7A, TTLL3, TUBE1, TUBGCP6, TULP4, TUT4, TVP23C, TXNIP, UBAP1L, UBE2QL1, UBN2, UBR5, UBTF, UGGT2, UNC5A, UNC79, UPF3A, URB2, USP10, USP3, USP36, USP49, USP53, USPL1, UTP23, UTY, VARS2, VCAN, VSTM2B, VWA5B2, VWA7, VWCE, WAPL, WDR27, WDR43, WDR90, WNT2B, WTIP, XYLT1, YJEFN3, YPEL1, ZBTB20, ZBTB21, ZBTB35, ZC3H6, ZCCHC14, ZDHHC11, ZDHHC17, ZEB2, ZFP37, ZFP69B, ZFTA, ZIC2, ZIC5, ZMAT1, ZMYM2, ZNF10, ZNF12, ZNF121, ZNF124, ZNF135, ZNF14, ZNF141, ZNF146, ZNF226, ZNF250, ZNF26, ZNF264, ZNF268, ZNF274, ZNF276, ZNF281, ZNF292, ZNF326, ZNF382, ZNF395, ZNF398, ZNF418, ZNF431, ZNF439, ZNF440, ZNF441, ZNF445, ZNF462, ZNF493, ZNF503, ZNF506, ZNF518A, ZNF528, ZNF548, ZNF549, ZNF551, ZNF577, ZNF586, ZNF587B, ZNF594, ZNF597, ZNF608, ZNF614, ZNF616, ZNF638, ZNF649, ZNF655, ZNF678, ZNF688, ZNF697, ZNF703, ZNF706, ZNF708, ZNF772, ZNF780B, ZNF782, ZNF786, ZNF789, ZNF79, ZNF804B, ZNF827, ZNF83, ZNF84, ZNF841, ZNF880, ZNF891, ZNF91
